Paper: PMC9439843
Gene lists read by software from the paper's tables and supplementary files (Rummagene). Names were converted to human gene symbols, whatever the organism studied; row order is not kept.

Column: medi-101-e30126.nxml--Degree_top_10
Caption: to screen factors and hub genes associated with DFS in NPC patients in the GSE10**2**  Univariate Cox regression analysis for factors associated with disease-free survival in advanced nasopharyngeal carcinoma in the GSE102349 dataset% Stromal TILs% Intratumoral TILsMorphologyNonsynonymous mutation burdenClinical stage (I/II/III/IV)CD44SRSF6RPL11SMG1HIST1H4DPTGES3SFPQXRCC5SNAI2HNRNPH3LUC7L3IVNS1ABPPNISRB2MCXCL10SETXPTPN11RBBP8HIST3H2BBTRIM74
Genes (10): CD44, SRSF6, RPL11, H4C4, SNAI2, SMG1, HNRNPH3, PTGES3, SFPQ, XRCC5

Column: medi-101-e30126.nxml--Unnamed_3
Genes (6): LUC7L3, PTGES3, PNISR, HNRNPH3, SRSF6, IVNS1ABP

Column: medi-101-e30126.nxml--Unnamed_6
Genes (9): PTPN11, TRIM74, RBBP8, CXCL10, H4C4, H2BC26, SNAI2, SETX, B2M

Column: medi-101-e30126.nxml--Variables
Genes (20): CD44, IVNS1ABP, H2BC26, PTGES3, B2M, CXCL10, RPL11, RBBP8, H4C4, SMG1, LUC7L3, XRCC5, TRIM74, SETX, PNISR, HNRNPH3, SRSF6, SFPQ, PTPN11, SNAI2
